Paper: PMC6226523
Source: Rummagene, which extracts columns of genes from supplementary tables. Genes are given as human symbols even where the study used another organism, and not in the table's order.

Column: 41467_2018_7242_MOESM5_ESM.xlsx-immunStates_matrix-immunoStates_blood_cell_matrix
Caption: consisting of 317 cell-type specific genes, called immunoStates, (Supplementary Fig. 3B and Supplementary Data **2**)  Supplementary Data 2
Genes (314): FBLN1 GFOD1 CD160 PAX5 FUT3 IL5RA IL32 CIB2 ANK3 KRT19 SETBP1 TRAF3IP2 RETN GCH1 MYLIP AOC2 GPNMB TRIB1 LILRA4 MAPK7 FSTL1 SLC15A3 HOMER2 OR2J2 NUDT18 CAMK4 ZC3H12A CDC42EP4 CD38 TMC6 BEX1 CLIC2 CRLF2 FCN1 GATA2 DYSF MAL PTPN13 CD3D LILRA5 CLEC5A CD14 NRG1 TRAT1 DENND3 TULP2 IL6ST ORM1 CD209 MTSS1 GP5 KSR1 ASRGL1 GLRA1 UBE2J1 KLRC3 ULK2 TMF1 RNASE4 OSBPL10 NOTCH4 ING2 CAVIN3 TNFRSF25 CES1 APOE DUSP4 CEACAM1 TOMM22 RAMP1 CD1D CD163 TNFRSF10C ADI1 IL2RA STAB2 CD4 OLFM1 FMO5 SLCO2B1 SLC38A1 CLCF1 PI3 CD40LG FGFR3 IL4R PSAT1 STEAP4 RRAS CLCC1 MME LAIR1 CYP2B6 SPAG4 TAGLN SMARCD3 AGPAT5 SEC63 CFB PTPRK SLC12A3 CACNA2D3 CETN1 CYCS TMEM9B CCR2 MPPED2 ZNF593 MMP8 FARS2 TNFRSF13B NUDT1 BEX3 CDK2AP2 CHMP7 DEFB1 APOBEC3A KIR3DL1 NR4A2 CXCL10 NHERF1 HCK IGFBP2 SFTPD CD207 CLEC4E CDR2L PROM1 HGD HAGH NR2E3 CIITA MRPL4 FST NME1 CNNM1 SLC17A5 CCR3 SOCS2 LILRB1 NXT2 CNOT1 ANXA3 IL15RA ATP2A1 CYP4F3 ZNF552 POU2AF1 CALB2 ABCB1 EIF1 MMP9 OR2F1 TLR5 CDC14B RNASE1 NRGN ZDHHC13 SIDT1 KLHL18 MOCS3 LIMA1 SIGLEC6 DPYD EDN1 CD8A PCGF2 TNNI2 CASP1 NDRG2 NBN HDC BMX SERPINF2 ESPL1 CA4 KIF22 PTTG2 NBR1 CTLA4 CP HBD PIK3CG SLC6A13 CD3G ARID4A RARRES2 ADAM19 CD19 FLT4 TLR8 PLAT LGALS13 ELSPBP1 SFXN3 NEFL LSM4 IFI27 MUC1 TBC1D8 RPL7 NXT1 ZNF189 IFT20 ZNF180 KLRF1 TGM3 TREM1 KRT5 GIMAP4 MRPL3 ALAS1 FXYD6 SH3BP2 ABCA5 SLC7A7 EVL MT1X S100A12 ICOS ATP2B1 IL1RAP MS4A6A ABHD5 TM4SF5 HTRA1 MTMR11 CYSLTR1 KIF1A IL1R2 CDKN1C MMP25 SDC1 PTPRS FGR CSTA NPEPPS IFNB1 TLL1 RNF122 PANX1 HAVCR1 GJB1 ADA2 PDK4 FKBP11 MAG SCRN1 CD3E ASGR1 MPO EMILIN2 CHST7 S100B PRR5 C1QA GAS7 CEACAM3 JRKL ACSM3 PDGFB LIMK2 CRISPLD2 S100P NAGA PPA1 TSPAN7 TOMM34 GBP1 PHEX MAT2B WEE1 CD79A GLRX2 MEST TREML2 HOXA2 ZNF34 SF3A3 CD1E TRAK1 YTHDF3 PALLD SLC4A1AP KLRD1 MAOA COL4A3 QPRT C1QB LAMP3 RAB9A TFEC LILRA3 FCHO1 PGLYRP1 APOBEC3G SLC1A4 KCNJ15 ASGR2 SYNE1 IRS1 CXCL9 TYRO3 IL33R CALML4 HPSE ARNT2 MS4A1 TCL1A ALPL LIPF LRRC8D ADAMTS5 TUBB6
